Paper: PMC3872785
Gene lists read by software from the paper's tables and supplementary files (Rummagene). Names were converted to human gene symbols, whatever the organism studied; row order is not kept.

Column: v1.xml-Table_II-Unnamed_0
Genes (27): TYK2, CXCL8, MAP3K2, SMAD2, CXCL2, TNFSF11, CSNK2A1, CCL8, MAPK8, CCL2, PPP3R1, TGFBR2, SOCS3, TGFBR1, TNFRSF1B, IL6, PCGF2, CD27, TGFA, VAV1, CXCL1, TRPV6, TNFRSF21, CSNK2B, ITGB7, TRAF1, CCL20

Column: v1.xml-Table_III-Gene
Genes (5): CXCL2, CCL13, CCL8, CCL2, CXCL1
